Paper: PMC8215582
Source: Rummagene, which extracts columns of genes from supplementary tables. Genes are given as human symbols even where the study used another organism, and not in the table's order.

Column: fcell-09-671359.nxml--Unnamed_0
Caption: (Shen et al., 2021) were used in the present study. According to the result (**Table 6**)  Comparison the best model vs. the nomogram with other biomarkers using TCGA–ACC dataASPMAURKACCNB2CDC20KIF2CNUF2Risk score (a = 0.6)NomogramCTNNB1IGF2TP53MKI67SF1IPRPs modelm6A-related signaturem6A based signature
Genes (14): ASPM, AURKA, CCNB2, CDC20, CENPA, EXO1, FBXO5, HJURP, KIF2C, MKI67, NUF2, PARPBP, TACC3, TROAP

Column: fcell-09-671359.nxml--Biomarker_evaluation
Genes (11): ASPM, AURKA, CCNB2, CDC20, CTNNB1, IGF2, KIF2C, MKI67, NUF2, SF1, TP53

Column: Data_Sheet_1.xlsx-Table_S4-Table_S4_Survival_analysis_of_hub_genes_in_co-expression_network
Caption: and the relative regression coefficients of the most powerful prognostic markers are shown in **Supplementary Table 5**  Gene set enrichment analysis of model 1 and model 2 by using GSE76019  Click here for additional data file
Genes (81): ANLN, ARHGEF39, ASF1B, ASPM, AURKA, BIRC5, BUB1, BUB1B, CCNA2, CCNB1, CCNB2, CDC20, CDC25C, CDC45, CDC7, CDCA2, CDCA3, CDCA5, CDCA7, CDCA8, CDK1, CDKN3, CDT1, CENPA, CENPE, CENPF, CENPW, CEP55, CHEK1, CHST15, CKAP2L, DDIAS, DEPDC1, DIAPH3, DLGAP5, DNASE1L3, DTL, ECT2, ESPL1, EXO1, FBXO5, FOXM1, GIMAP7, GIMAP8, GTSE1, HELLS, HJURP, IQGAP3, KIF11, KIF14, KIF15, KIF18B, KIF20A, KIF23, KIF2C, KIF4A, KIFC1, KNL1, LMNB1, MAD2L1, MCM10, MELK, MKI67, MTFR2, NCAPG, NCAPH, NDC80, NEK2, NUF2, PARPBP, PBK, PCLAF, PHGDH, POLQ, PRC1, PRR11, PSRC1, PTPRB, PTTG1, RACGAP1, SACK1D

Column: Data_Sheet_1.xlsx-Table_S5-Table_S5_The_corresponding_regression_coefficients_of_each_gene_in_models_constructed_by_the_Ridge_ELASTIC-NET_and_LASSO_methods
Genes (93): ANLN, ARHGEF39, ASF1B, ASPM, AURKA, BIRC5, BUB1, BUB1B, CCNA2, CCNB1, CCNB2, CDC20, CDC25C, CDC45, CDC7, CDCA2, CDCA3, CDCA5, CDCA7, CDCA8, CDK1, CDKN3, CDT1, CENPA, CENPE, CENPF, CENPW, CEP55, CHEK1, CKAP2L, DDIAS, DEPDC1, DIAPH3, DLGAP5, DTL, ECT2, ESPL1, EXO1, FBXO5, FOXM1, GTSE1, HELLS, HJURP, IQGAP3, KIF11, KIF14, KIF15, KIF18B, KIF20A, KIF23, KIF2C, KIF4A, KIFC1, KNL1, LMNB1, MAD2L1, MCM10, MELK, MKI67, MTFR2, NCAPG, NCAPH, NDC80, NEK2, NUF2, PARPBP, PBK, PCLAF, PHGDH, POLQ, PRC1, PRR11, PSRC1, PTTG1, RACGAP1, RAD51, RAD51AP1, SACK1D, SHCBP1, SPAG5, SPC25, STIL, TACC3, TOP2A, TPX2, TRIP13, TROAP, TTK, TYMS, UBE2C, UBE2T, UHRF1, ZWINT
